Paper: PMC6480895
Gene lists read by software from the paper's tables and supplementary files (Rummagene). Names were converted to human gene symbols, whatever the organism studied; row order is not kept.

Column: 13046_2019_1169_MOESM1_ESM.docx-0-Name
Caption: an endogenous control. All primers used in the study are listed in Additional file **1**  Table S1. Primers used for qRT-PCR. (DOCX 12 kb)
Genes (11): ERBB3, GAPDH, BAG3, GADD45B, HPRT1, GADD45A, CCN2, NRAS, LAMC3, HAS2, MYC

Column: 13046_2019_1169_MOESM6_ESM.xlsx-Hoja1-genes
Caption: Our results revealed an elevated number of genes significantly deregulated upon SNHG15 depletion (Fig. **6**)  Table S4. RNA seq analysis of LoVo cells after SNHG15 depletion.(XLSX 163 kb)
Genes (698): SBNO1, USP34, RASA3, MIER1, IGF2BP3, KARS1, OSBPL8, NKIRAS2, HOXB2, RALA, ATRN, SLC19A2, CHRNB1, ACSF2, EMC9, STAMBPL1, MEIS3, H2BC5, CASP3, UBE2D2, TNRC6B, PMAIP1, CNFN, ONECUT2, GSTK1, PNISR, PSMB9, LNPK, WRNIP1, EIF4A1, MTA1, NCOA6, SRRM1, HNRNPDL, SET, DSN1, CA2, NUCKS1, PTMA, IFIT1, SHCBP1, SECTM1, ZNF496, BAK1, LARS2, ACVR1, ARID4B, EBNA1BP2, SKA3, GGH, H1-10, TAGLN2, STAG2, C3orf52, RAB26, ZNF433, CCDC69, SESN2, RAB11A, TIPE1, NAA15, SSB, DHX29, MARK2, DDX55, ENHO, HSD17B7, UBE3C, PNPLA4, DPH2, HECTD1, KIF18B, CKS1B, HPRT1, CDC42EP1, ARIH2, KDM5A, HSF4, DHX9, MRPL46, MIDN, SYNGR3, CDK9, TIMM9, ZNF384, SRF, MIB2, UBE2F, PKN2, TYMS, TRIM41, ZNF395, GDPD1, REEP6, SMG7, MTDH, UBXN2A, MCM4, RGS4, AUNIP, ACAP3, USP8, MACROH2A1, NUP88, ATAD2, CD82, CACTIN, ODC1, CERCAM, BCAR3, DCPS, ROCK1, FH, ACP7, SNN, RBM3, SFXN2, HIVEP2, PRMT2, CFAP20, BUD23, CLN3, ADRA2C, DUSP7, CDCA7, FSAF1, NCAPH, POLR1F, ITPRIP, SQSTM1, HSP90AB1, HADH, PIGP, DSE, NR6A1, SRSF7, SRFBP1, MRPS10, OXCT1, NASP, AFG3L2, ASAP1, KNOP1, SULT1A1, ACP1, TRIM2, ORAI3, ATP6V0A1, LIN52, MYCBP2, FAM120AOS, NME3, KRTAP2-3, RPL4, SNRPG, KIF2C, REL, OPRL1, ARHGAP11A, AGTRAP, KTN1, EFNA4, PPP1R9A, DYNC1LI2, SMIM14, RBL1, SAPCD2, KIF23, ID1, ZWINT, CRAMP1, EXOC6B, TAF5L, REST, PRDM8, EPHA2, ATG16L2, TMC6, TMEM59, ADORA2B, RNFT1, SETD6, ATP6V1A, CCNI, CAPZA1, MDK, CALR, PCYOX1, CDK1, PNKD, CENPA, IL11, SPATA20, IRF2BP2, LIN7B, ABCC1, BRD10, RABGGTB, VOPP1, TRIB2, YWHAE, APLP1, FHL2, MAU2, AKAP9, BET1L, IRF2, LNPEP, NAGA, CDK6, GTF2IRD1, ACSL3, EGR1, BAZ1B, TRIM44, SREK1, TST, NABP2, HLA-B, AMOTL2, DACT3, EZH2, JSRP1, NCR3LG1, TM7SF2, C6orf141, VGF, ID3, SEC24C, ZNF440, ERBB3, YIF1A, GJC1, NSD2, RFC5, BBC3, ZFP36L1, DDIT3, NT5DC3, DHX36, GNL3L, KDELR2, ANP32B, VASN, CCNB2, RAD54L, NELFE, RAB5C, PDIA4, TNFRSF10B, RND2, TPR, ZBTB14, ADCY7, PRDM4, SHPRH, CCNA2, ZSWIM8, ZC3H13, SHC2, PFDN1, HACL1, GOLGA4, GINS2, TAOK3, PTPN14, ELP4, THRAP3, ZC3HAV1, TCF3, IMPA2, FMC1, TPX2, BCCIP, DUSP5, HOXB7, KPNA6, ZNF16, ZNF695, ATF3, PSAP, IDH1, CAVIN1, ZNF768, APOBEC3B, GPR155, UBA2, KCNK5, H2BC12, ZBTB20, MSRB2, GSTA4, EIF3A, NUDT5, RAMP1, HID1, LSG1, PCNA, SBDS, TAF4, UBALD2, ZFAND5, NUMBL, AMMECR1, IBTK, SLC12A9, TRIM8, DBP, CALB2, KPNA4, DR1, NRAS, EARS2, H2AC6, ASPHD1, CTSD, PMM2, EEA1, HNRNPM, TXNDC11, AKT3, H1-0, EIF2AK4, YARS2, DDX18, CCDC88B, GNL2, CMBL, NDC80, SLBP, RXYLT1, ARID4A, RHEB, SPIDR, RAB3IP, COMMD2, CEBPG, SLC25A4, NT5C, ACYP2, RNASEH2B, GSPT2, THAP8, ANKRD36C, GOLM1, ZNF429, ARFIP2, TMEM80, ANKRD11, ASXL2, RNF169, PGPEP1, BAZ2B, CDK5, HMOX1, UBR4, HMGXB4, DDX17, GRAMD1B, CDCA5, PVR, ORC6, SLC67A1, LIG1, TOP2A, EPB41L2, RPS3A, ANXA7, SLC25A45, MBD2, IRX2, CACFD1, MEF2D, ZDHHC7, LHPP, CDT1, CDC27, BRPF3, MTHFD1, E2F4, FBXO8, RNF145, TRIM56, NCALD, PROSER1, FBXO9, PRRC2C, FKBP5, MYC, TMEM223, AASS, MELK, MTHFS, TIMP1, SEPTIN2, CBX3, RPL26L1, BTBD2, NMU, RANBP9, DENND3, ITM2C, PCNX4, KIFAP3, H2AZ1, BTN2A1, HOOK2, SGO2, PPDPF, MCIDAS, MFSD1, DDX39B, SERPINB1, EMP3, RNASEH2C, PRPS1, CENPH, KLHL35, OSBPL5, NEIL1, RBPJ, ATRX, ICMT, ZNFX1, LTBR, WDR90, SF3B3, SRPK2, MAP2K1, CLSPN, SLX4IP, ZNF556, SEC13, PLEC, PCM1, MCUB, MED12, SNX5, GUCD1, CBLB, TRIM14, CYCS, CHRAC1, ARHGAP12, AFDN, GADD45B, TRAPPC6A, RFC4, IQSEC2, SEMA3D, TEAD4, XPO6, LRP8, IL27RA, VKORC1L1, HNRNPH3, MPC1, ATRAID, ANKIB1, CCRL2, TMEM39A, NME6, RGS11, POLD2, MMP3, PSME4, FBL, ASAH1, TCTA, YBX1, MPV17, SMARCE1, MYBL2, RHOQ, DMRT2, MAGED1, TAF12, PILRB, HEG1, ABHD6, VPS26A, AP1S1, SPRY4, PRR3, UQCRC2, RAB4B, YPEL3, ZNF609, KPNB1, SCLT1, NUDT14, EEF1AKMT2, BACE1, CRIP2, TLE6, CTSC, PAXIP1, DUSP1, S100A10, ZNF562, XPC, PPP2R3C, CAMKK1, SPRY2, CARD9, METTL5, RDH11, TOM1, SYNCRIP, CXorf38, SLC25A33, PIP5K1A, DNAJC2, LIF, DPM3, ITM2B, SDHB, TP53I3, KIAA1217, ASAP2, RCC1, AIRIM, CSTPP1, PPP1R3B, NR2F2, HMGB2, H2AX, DNAJC7, KIF5B, FANCI, IFI27L2, RSBN1L, AKAP12, NOTCH1, RRM2, ZFHX3, MYO9A, EPB41L1, BDP1, IFI6, SH3BGRL3, PCED1A, HEXB, KCNK6, PCOLCE, APC, NUF2, LDHD, NCAPG2, PSME1, GFPT2, WBP11, SERINC2, KIF21A, U2AF1, RAB1A, MAP3K2, GADD45A, CCN2, TIMM21, CDKN2B, SNRPA, ZDHHC24, OAZ1, FAM174B, BOD1, SMC2, CDC45, CRCP, SLC39A14, LYRM9, DERL3, TLK1, FTSJ3, ENOPH1, LCOR, GTPBP10, PGM2L1, CIZ1, CHAF1B, ZMYND8, ARHGAP40, PGK1, RAB4A, MICAL2, NAV3, CCN1, HNRNPD, ABHD4, RPLP1, ITGAX, ATF4, CDK11B, PABPC3, KPTN, TIFA, UBN2, CCN3, MT1M, PDIA6, SOX4, RPL5, NCAPG, ST3GAL5, GNAS, LMF1, CENPU, DUSP6, CES3, MVP, RARS1, UBR7, B4GALT5, KIRREL1, DOC2A, PET117, DIS3, MASTL, IGFBP6, S100A2, ISY1, NCAPD3, NUP98, NDUFAF7, HOXA5, ISG15, RIPOR1, FOXD1, LYAR, FIBCD1, DTWD1, BAG3, CCDC190, SUN3, ITGB1, TXNRD2, RILP, UPP1, CALD1, SH3BGRL, ANKRD26, MCM8, HSPA4L, RPS12, SLC4A7, LPIN2, PRR11, SMC4, BHLHE41, BRCA1, CHD1, MGA, PRP4K, TEX264, CCDC24, FKBP3, GPN3, SP2, RBM6, CGAS, PHLDA1, SLC33A2, PHGDH, DPYSL2, DUT, RABAC1, ARHGAP29, STARD13, OAF, CD44, NUDT15, RB1CC1, MND1, RCHY1, DCLRE1B, SUMF2, INO80, YTHDC2, GPAT3, CIT, FUS, SSH2, RAD51AP1, ZNF467, SLC25A36, MMP1, ZC3H7B, SS18, ACSL1, MTPN, VPS18, PTPN11, KIF3A, CCDC88A, MCL1, NR2C2AP, ANKRD18A, CAPZB

Column: 13046_2019_1169_MOESM6_ESM.xlsx-Hoja1-hgnc_symbol
Caption: Our results revealed an elevated number of genes significantly deregulated upon SNHG15 depletion (Fig. **6**)  Table S4. RNA seq analysis of LoVo cells after SNHG15 depletion.(XLSX 163 kb)
Genes (701): LHPP, SLC33A2, ATRX, SLC19A2, TNFRSF10B, INO80, H2AX, ASXL2, PMAIP1, RCHY1, CRCP, SNRPA, CCNB2, SMIM14, KIF3A, PGPEP1, KIAA1217, ERBB3, CCDC88A, CXorf38, RHOQ, NCR3LG1, ATF3, MTDH, IFI27L2, CDK6, BAK1, ACYP2, OSBPL8, TCF3, BBC3, OXCT1, NRAS, GTPBP10, CALB2, ORAI3, YWHAE, ITM2B, SPATA20, CRIP2, NT5DC3, RPLP1, CDK9, CCDC190, MACROH2A1, NEIL1, ZSWIM8, ABCC1, MAGED1, BET1L, TLE6, EMC9, CCDC88B, SLX4IP, MRPL46, GJC1, ENHO, NUDT14, TPR, ID1, CAPZB, SLC25A45, SHCBP1, SOX4, CDCA5, GGH, PFDN1, OAF, BAZ2B, MIER1, BRCA1, FSAF1, MBD2, MIB2, GOLGA4, KCNK5, RILP, ARIH2, KCNK6, H2BC12, SBNO1, KIF5B, U2AF1, HID1, DBP, ANKRD36C, TMEM223, ABHD6, DUSP5, PRR3, RNF145, PPP1R9A, VPS18, NAV3, MDK, CDT1, NKIRAS2, ISG15, DPYSL2, PROSER1, SMARCE1, LSG1, UQCRC2, ZFAND5, MT-ND3, NUP88, REST, S100A2, RAB26, UBA2, AKT3, APC, S100A10, GRAMD1B, HPRT1, TAF5L, IMPA2, PGM2L1, TYMS, CCDC69, PSME4, NR6A1, ST3GAL5, LMF1, PNKD, ONECUT2, MFSD1, HNRNPM, ANKRD18A, BUD23, VOPP1, IQSEC2, CCDC24, DNAJC2, SRSF7, VPS26A, DSE, SLC25A4, ZNF467, TOP2A, ASPHD1, TRIM2, HOOK2, SQSTM1, ZNF609, CSTPP1, CDK11B, RRM2, UBE3C, SAPCD2, RPL5, CALD1, NR2F2, NME6, ARHGAP11A, RGS11, STARD13, RFC4, NUMBL, CHRNB1, ARFIP2, GPR155, MARK2, RAB5C, RND2, SMC4, BTN2A1, DPH2, SPRY2, PTPN14, ARID4B, UBE2F, TRIM44, DERL3, BCCIP, MPC1, DNAJC7, KNOP1, PRMT2, B4GALT5, DDX18, H1-10, FAM174B, MCUB, PCNX4, NCAPD3, HMGXB4, PSAP, KPNB1, MAU2, XPO6, LIN7B, SNN, NCOA6, FH, RABAC1, AFG3L2, ATP6V0A1, PVR, NABP2, NELFE, C3orf52, ITGAX, TRIB2, HNRNPH3, EEA1, VGF, EIF2AK4, DYNC1LI2, NDUFAF7, DTWD1, EIF3A, PILRB, MYCBP2, PKN2, ASAP2, ACP7, SESN2, TPX2, CDCA7, TRIM56, PDIA4, PCNA, NT5C, CHRAC1, LYAR, MTPN, SLC25A36, BDP1, ANKRD26, PPDPF, ATRAID, DR1, NUP98, SFXN2, PSME1, KPTN, SMC2, TMEM80, CDC27, PCYOX1, ROCK1, ZNF562, H2AC6, POLD2, DHX36, HNRNPD, TAF4, ICMT, CTSD, DHX9, FBL, ZDHHC7, RBM3, PIGP, SLC39A14, METTL5, CACTIN, NCAPG, ZMYND8, OSBPL5, AGTRAP, NAGA, KPNA6, DOC2A, IGFBP6, TIMP1, ZNF433, ZC3H7B, GTF2IRD1, RPS12, EPHA2, DUSP7, RNASEH2B, ATP6V1A, PAXIP1, ZBTB20, AFDN, GSPT2, ZNF440, SULT1A1, RPL4, LIF, PRRC2C, CCRL2, ZC3HAV1, RIPOR1, CACFD1, ZNF496, UBE2D2, DCPS, SREK1, NR2C2AP, LNPK, SNX5, HSF4, CBX3, MEIS3, HLA-B, SETD6, SERPINB1, PCM1, APOBEC3B, BAG3, ENOPH1, HMGB2, KIFAP3, SSB, DDIT3, UBR4, FKBP5, ACP1, NCAPG2, FANCI, GNAS, SMG7, SET, MAP2K1, PHGDH, HIVEP2, EMP3, RARS1, LIN52, CRAMP1, BRD10, PRPS1, ODC1, YARS2, H2BC5, ACSL1, KRTAP2-3, TRAPPC6A, RNFT1, DSN1, HECTD1, ZDHHC24, MGA, ABHD4, UBR7, MTHFD1, LYRM9, LNPEP, SECTM1, CHAF1B, LRP8, AMMECR1, TRIM8, AUNIP, VASN, ACVR1, GINS2, CDC42EP1, MMP1, TAF12, EIF4A1, IRF2, DPM3, BCAR3, DHX29, IL11, HSD17B7, ZC3H13, CLSPN, MCL1, DMRT2, SDHB, NCAPH, ZWINT, ELP4, KDM5A, MCM4, NUF2, YPEL3, TNRC6B, IFI6, SERINC2, WRNIP1, TAOK3, DUT, PRP4K, ARHGAP12, IGF2BP3, EZH2, CERCAM, STAG2, ZNF16, YTHDC2, GUCD1, AKAP9, VKORC1L1, CARD9, CENPU, GADD45A, CAMKK1, CCN1, RBL1, RNASEH2C, NMU, TMEM39A, DUSP1, GSTK1, DCLRE1B, SUMF2, MYC, ASAP1, C6orf141, TM7SF2, RAD54L, CAPZA1, MND1, LTBR, DDX17, ZNF695, MICAL2, SS18, CDC45, RPS3A, ZNF395, CDKN2B, SH3BGRL, SRFBP1, CFAP20, AMOTL2, H2BC9, RFC5, LIG1, SSH2, OPRL1, ATF4, CLN3, CIT, NUCKS1, LDHD, EXOC6B, TIFA, PPP2R3C, TOM1, RB1CC1, RALA, CIZ1, RAB3IP, ASAH1, RGS4, PNISR, MVP, HOXB7, ARID4A, USP8, SCLT1, SHPRH, CALR, THAP8, FKBP3, HEXB, TXNDC11, GPN3, UBN2, MCM8, CKS1B, COMMD2, PMM2, HSPA4L, FBXO9, ZBTB14, MRPS10, EPB41L2, JSRP1, DDX55, MYO9A, YBX1, SEC13, SRF, EFNA4, NUDT5, FTSJ3, ANP32B, DUSP6, CEBPG, TIMM9, SP2, ANKRD11, EPB41L1, PGK1, CD44, APLP1, OAZ1, IRX2, THRAP3, MT-ATP8, BAZ1B, MCIDAS, DDX39B, GNL3L, USP34, ISY1, ADRA2C, CBLB, PTMA, SEC24C, ZNF384, SRRM1, TRIM41, H2AZ1, ANXA7, RPL26L1, REL, PTPN11, RDH11, PRDM4, ARHGAP40, RABGGTB, MEF2D, MIDN, MT-ND5, MASTL, HMOX1, DACT3, PHLDA1, CDK5, PDIA6, KIF2C, RASA3, IFIT1, CTSC, SEMA3D, NUDT15, STAMBPL1, PET117, RBPJ, ZNF768, KPNA4, RAD51AP1, RCC1, BTBD2, TST, SRPK2, NASP, RAB1A, ITM2C, UBXN2A, GFPT2, EBNA1BP2, YIF1A, DCP1A, SLBP, CDK1, GDPD1, IDH1, PSMB9, PNPLA4, CAVIN1, SLC67A1, NCALD, RAB4B, TXNRD2, PLEC, AASS, KIF18B, HACL1, BACE1, LCOR, SGO2, MAP3K2, KLHL35, ACSF2, ORC6, FUS, MYBL2, ATAD2, FAM120AOS, MPV17, ITGB1, BHLHE41, EARS2, SF3B3, SYNCRIP, KTN1, GADD45B, GOLM1, SH3BGRL3, TIMM21, RAB11A, TMEM59, KIF21A, SLC25A33, LPIN2, SPIDR, SUN3, TEX264, RSBN1L, IRF2BP2, CD82, CCNI, BRPF3, MTHFS, ORAI1, NSD2, E2F4, MT1M, SBDS, CCNA2, TCTA, NOTCH1, LARS2, CENPH, UPP1, HOXA5, ZNF429, HNRNPDL, RAMP1, AKAP12, FBXO8, PRR11, RNF169, ATRN, RAB4A, KIRREL1, EEF1AKMT2, TP53I3, MTA1, NDC80, IL27RA, CMBL, SNRPG, CHD1, PIP5K1A, H1-0, WBP11, PPP1R3B, RANBP9, EGR1, PCOLCE, CYCS, TEAD4, ADCY7, AP1S1, FOXD1, POLR1F, MSRB2, DENND3, ZFP36L1, FIBCD1, CGAS, CENPA, PCED1A, ARHGAP29, MED12, ZNFX1, NAA15, GSTA4, KDELR2, KARS1, RXYLT1, KIF23, CCN2, TMC6, DIS3, HOXB2, ADORA2B, UBALD2, SLC4A7, ATG16L2, SPRY4, MELK, ZNF556, BOD1, ACSL3, TIPE1, CES3, SYNGR3, SKA3, HADH, TAGLN2, ITPRIP, ANKIB1, SHC2, RHEB, AIRIM, CASP3, MMP3, HSP90AB1, WDR90, IBTK, FHL2, GNL2, PABPC3, NME3, RBM6, HEG1, PRDM8, SLC12A9, ZFHX3, TRIM14, REEP6, TLK1, CNFN, CA2, RASSF5, ID3, XPC, ACAP3
